Paper: PMC8999113
Source: Rummagene, which extracts columns of genes from supplementary tables. Genes are given as human symbols even where the study used another organism, and not in the table's order.

Column: ijms-23-03574.nxml--Gene_Symbol
Caption: in gene expression levels in response to hypoxia are listed in Table A1 and **Table A2**  Differential gene expression comparing THP1KD cells in hypoxia (n = 3) versus normoxia (n = 3)G6PDSIRT5TKTL1TKTHK2HK3PDK3PDK4GAPDHLDHDSLC2A3SLC16A3ESRRBGLULGLSSLC1A3SLC38A2IDO2PHGDHSHMT2TPH2BCAT1
Genes (22): BCAT1, ESRRB, G6PD, GAPDH, GLS, GLUL, HK2, HK3, IDO2, LDHD, PDK3, PDK4, PHGDH, SHMT2, SIRT5, SLC16A3, SLC1A3, SLC2A3, SLC38A2, TKT, TKTL1, TPH2
